Paper: PMC6462862
Gene lists read by software from the paper's tables and supplementary files (Rummagene). Names were converted to human gene symbols, whatever the organism studied; row order is not kept.

Column: 41388_2018_536_MOESM5_ESM.xlsx-SNV_Indel-Gene
Caption: potentially significant germline variants in DNA repair genes (Supplementary Table S3; Supplementary Data File **S4**)  Supplementary Data File S4
Genes (23): ATM ATR CHEK1 ERCC8 EXO1 FANCA FANCC FANCL LIG4 MBD4 MUTYH NEIL1 POLB POLD1 POLE POLQ PRKDC RAD50 RAD51B RECQL4 REV1 RPA1 TDG

Column: 41388_2018_536_MOESM6_ESM.xlsx-Germline_Variants-Gene
Caption: EGFR or EML4-ALK rearrangements in which pack-year cigarette exposure was available (Supplementary Data File **S5**)  Supplementary Data File S5
Genes (45): ALKBH2 ALKBH3 APEX1 ERCC1 ERCC2 ERCC3 ERCC4 ERCC5 ERCC6 ERCC8 EXO1 LIG1 LIG3 LIG4 MBD4 MGMT MPG MUTYH NEIL1 NEIL2 NEIL3 NTHL1 NUDT1 OGG1 PARP1 PARP2 PNKP POLB POLD1 POLI POLK POLN RECQL RECQL4 RECQL5 REV1 REV3L RPA1 RPA2 SMUG1 TDG UNG XPA XPC XRCC1

Column: 41388_2018_536_MOESM4_ESM.xlsx-SNV_Indel-Unnamed_7
Caption: RB1, were conserved across all samples in individual patients (Fig. 1; Supplementary Data File **S3**)  Supplementary Data File S3
Genes (86): AHR APAF1 APC ARID1A ARID2 ATM ATP7B ATR BPTF BRCA2 CBFB CDK5RAP2 CLSPN CNOT1 CREBBP CTNND1 CUX1 DPYD EGFR EIF4G1 EPHA2 ERAP2 ERBB2 ERBB4 ERCC5 FANCD2 FAT1 FGFR2 FOXA2 FUBP1 FXR1 INPP4A JAK2 KEAP1 KMT2C KRAS MACF1 MAP3K11 MEN1 MGA NCOR2 NFAT5 NID2 NOD2 NOTCH1 NOTCH2 NPRL2 NSD1 NSD2 NUP98 PABPC3 PAX5 PBRM1 PCDH18 PCSK6 PIK3C2B PIK3CA PIK3R3 PLXNB2 POLQ POLR2A PTEN PTPRD RANBP2 RB1 RBM10 RPSA2 SETD2 SF3A3 SLIT1 SMARCA4 SMARCA5 STK11 TBX3 TGFBR1 TGFBRAP1 TJP2 TLR4 TP53 TP53BP1 TP73 TSC1 USP6 WDFY3 WT1 ZNF292

Column: 41388_2018_536_MOESM4_ESM.xlsx-CNV-LUAD1
Caption: RB1, were conserved across all samples in individual patients (Fig. 1; Supplementary Data File **S3**)  Supplementary Data File S3
Genes (73): ABL2 ACVR1B AHR AKT1 AKT2 ALK ARFGAP3 ARHGAP35 AURKA AXL CCND1 CCND3 CDK12 CDK4 CDKN2A CDKN2B CHEK1 DHX9 EGFR EP300 ERBB2 ERBB3 ETV1 EZH2 FCRL4 FGF12 FGF3 FGF4 FGFR1 FGFR2 FLI1 GLI1 HDAC9 HGF IRS2 JAG2 JAK2 KRAS LAMP1 MAP4K1 MAP4K3 MCL1 MCM3 MDM2 MECOM MET MMP2 MYB MYC NKX2-1 NTRK1 NTRK2 NUP107 PBRM1 PIK3CA PPM1D PRRX1 RAC1 RB1 RHEB ROBO2 RPS6KB1 RPSA2 RUNX1 SETDB1 SOS1 SOS2 SOX2 SOX9 STK11 TCF4 TP63 ZNF814

Column: 41388_2018_536_MOESM3_ESM.xlsx-Consensus_DNA_Repair_Genes-Symbol
Caption: DNA repair genes likely to be associated with smoking-induced DNA damage (Supplementary Data File **S2**)  Supplementary Data File S2
Genes (134): ALKBH2 ALKBH3 APEX1 APEX2 ATM ATR BLM BRCA1 BRCA2 BRIP1 CBX3 CDK7 CETN2 CHAF1A CHEK1 CHEK2 DCLRE1A DCLRE1B DCLRE1C DDB1 DDB2 ERCC1 ERCC2 ERCC3 ERCC4 ERCC5 ERCC6 ERCC8 EXO1 FANCA FANCB FANCC FANCD2 FANCE FANCF FANCG FANCL FANCM FEN1 HLTF HUS1 ILF2 KMT2A KMT5A LIG1 LIG3 LIG4 MAD2L2 MBD1 MBD2 MBD3 MBD4 MCM3 MECP2 MGMT MLH1 MLH3 MPG MRE11 MSH2 MSH3 MSH4 MSH5 MSH6 MUS81 MUTYH NBN NEIL1 NEIL2 NEIL3 NHEJ1 NTHL1 NUDT1 OGG1 PARP1 PARP2 PCNA PMS1 PMS2 PNKP POLB POLD1 POLE POLG POLH POLI POLK POLL POLM POLN POLQ PRKDC RAD1 RAD17 RAD18 RAD23A RAD23B RAD50 RAD51 RAD51B RAD51C RAD52 RAD54B RAD54L RAD9A RDM1 RECQL RECQL4 RECQL5 REV1 REV3L RPA1 RPA2 RPA3 RPA4 RRM2B SMARCA4 SMUG1 TDG TDP1 TOP2A TP53 TP53BP1 UNG WRN XAB2 XPA XPC XRCC1 XRCC2 XRCC3 XRCC4 XRCC5 XRCC6

Column: 41388_2018_536_MOESM3_ESM.xlsx-Genes_in_TCGA_Analysis-Symbol
Caption: DNA repair genes likely to be associated with smoking-induced DNA damage (Supplementary Data File **S2**)  Supplementary Data File S2
Genes (48): ALKBH2 ALKBH3 APEX1 APEX2 ERCC1 ERCC2 ERCC3 ERCC4 ERCC5 ERCC6 ERCC8 EXO1 LIG1 LIG3 LIG4 MBD4 MGMT MPG MUTYH NEIL1 NEIL2 NEIL3 NTHL1 NUDT1 OGG1 PARP1 PARP2 PNKP POLB POLD1 POLI POLK POLN RECQL RECQL4 RECQL5 REV1 REV3L RPA1 RPA2 RPA3 RPA4 SMUG1 TDG UNG XPA XPC XRCC1

Column: 41388_2018_536_MOESM2_ESM.xlsx-Lung_Cancer_Driver_Genes-AKT1
Caption: primary with metastatic tumors, mutations in known lung cancer driver genes (Supplementary Data File **S1**)  Supplementary Data File S1
Genes (62): AKT2 AKT3 ALK ALMS1 APC ARID1A ARID1B ARID2 ASCL4 ASPM BRAF CDKN2A COL22A1 CRACD CREBBP CUL3 EGFR EP300 ERBB2 ERBB3 FGFR1 FGFR2 FGFR3 FMN2 FOXP1 FPR1 HRAS KEAP1 KIT KRAS MAP2K1 MET MGA NF1 NFE2L2 NOTCH1 NOTCH2 NOTCH3 NOTCH4 NRAS PDE4DIP PIK3CA PIK3R1 PTEN PTGFRN RASA1 RB1 RBL2 RBM10 RET RGS7 SETD2 SMAD4 SMARCA4 STK11 TNFAIP3 TP53 TP73 TSC1 TSC2 U2AF1 XRN1

Column: 41388_2018_536_MOESM2_ESM.xlsx-Pan-Cancer_Driver_Genes-ABL1
Caption: primary with metastatic tumors, mutations in known lung cancer driver genes (Supplementary Data File **S1**)  Supplementary Data File S1
Genes (546): ABL2 ACACA ACAD8 ACO1 ACSL3 ACSL6 ACTB ACTG1 ACTG2 ACVR1B ACVR2A ADAM10 ADCY1 ADGRL2 AFDN AFF4 AHCTF1 AHNAK AHR AKAP9 AKT1 AKT2 AKT3 ALK ALMS1 AMER1 ANK3 APAF1 APC AQR AR ARAP3 ARFGAP1 ARFGAP3 ARFGEF1 ARFGEF2 ARHGAP26 ARHGAP29 ARHGAP35 ARHGEF2 ARHGEF6 ARID1A ARID1B ARID2 ARID4A ARID4B ARID5B ASCL1 ASCL4 ASH1L ASPM ASXL1 ATF1 ATIC ATM ATP6AP2 ATR ATRX AXIN1 AXIN2 AXL B2M BAP1 BAZ2B BCL11A BCL2L1 BCLAF1 BCOR BLM BMAL1 BMPR2 BNC2 BPTF BRAF BRCA1 BRCA2 BRWD1 CAD CAPN7 CARM1 CASP1 CASP8 CAST CAT CBFB CCAR1 CCDC6 CCND1 CCND3 CCNE1 CCT5 CD74 CDC27 CDC73 CDH1 CDK12 CDK4 CDK5 CDK6 CDKN1A CDKN1B CDKN2A CEBPA CEP290 CHD1L CHD3 CHD4 CHD6 CHD8 CHD9 CHEK1 CHEK2 CIC CIITA CLASP2 CLCC1 CLOCK CLSPN CLTC CNOT1 CNOT3 CNOT4 CNTNAP1 COL1A1 COL22A1 COPS2 CRACD CREBBP CRNKL1 CRTC3 CSDE1 CSF1R CSNK1G3 CSNK2A1 CTCF CTNNB1 CTNND1 CTTN CUL1 CUL2 CUL3 CUX1 CYLD CYTH4 DDX3X DDX5 DEPDC1B DHX15 DHX35 DHX9 DICER1 DIS3 DLG1 DNMT1 DNMT3A DNMT3B EEF1A1 EEF1B2 EFTUD2 EGFR EIF1AX EIF2AK3 EIF4A2 EIF4G1 EIF4G3 ELF1 ELF3 ELF4 EML4 EP300 EPC1 EPHA1 EPHA2 EPHA4 EPHB2 ERBB2 ERBB3 ERBIN ERCC1 ERCC2 ERG ESR1 ETS1 ETV1 ETV4 ETV5 EWSR1 EZH2 EZR F8 FAF1 FANCI FAS FAT1 FAT2 FBXO11 FBXW7 FCRL4 FGF1 FGF10 FGF14 FGF19 FGF2 FGF23 FGF3 FGF4 FGF5 FGF6 FGF7 FGF8 FGF9 FGFR1 FGFR2 FGFR3 FGFR4 FIP1L1 FKBP5 FLI1 FLT1 FLT3 FMN2 FMR1 FN1 FOXA1 FOXA2 FOXP1 FPR1 FRG1 FUBP1 FUS FXR1 G3BP1 G3BP2 GATA3 GNA11 GNAI1 GNAS GNG2 GOLGA5 GPS2 GPSM2 HCFC1 HDAC3 HDAC9 HGF HLA-A HLA-B HLF HNF1A HRAS HSP90AA1 HSP90AB1 HSPA8 IDH1 IDH2 ING1 INPP4A INPPL1 IREB2 IRF2 IRF6 IRF7 IRS2 ITGA9 ITSN1 JAK2 JMY KALRN KAT6B KDM5C KDM6A KDR KEAP1 KIF5B KIT KLF4 KLF6 KMT2A KMT2C KMT2D KRAS LAMA2 LAMP1 LCP1 LDHA LIMA1 LNPEP LRP6 LRPPRC MACF1 MAGI2 MAP2K1 MAP2K4 MAP3K1 MAP3K11 MAP3K4 MAP4K1 MAP4K3 MASTL MAT2A MAX MCL1 MCM3 MCM8 MDM2 MDM4 MECOM MED12 MED17 MED23 MED24 MEF2C MEN1 MET MFNG MGA MGMT MLH1 MLH3 MLLT3 MMP2 MNDA MRTFA MSH2 MSR1 MTOR MUC20 MYB MYC MYCN MYD88 MYH10 MYH11 MYH14 MYH9 NAP1L1 NCF2 NCK1 NCKAP1 NCOR1 NCOR2 NDRG1 NEDD4L NEUROD1 NF1 NF2 NFATC4 NFE2L2 NKX2-1 NKX3-1 NOTCH1 NOTCH2 NOTCH3 NOTCH4 NPM1 NR2F2 NR4A2 NRAS NRG1 NSD1 NSD2 NSD3 NTN4 NTRK1 NTRK2 NTRK3 NUP107 NUP93 NUP98 NUTM1 PABPC1 PABPC3 PAX3 PAX5 PAX7 PBRM1 PCBP1 PCDH18 PCSK5 PCSK6 PDE4DIP PDGFRA PDGFRB PER1 PGR PHF6 PIK3C2B PIK3CA PIK3CB PIK3R1 PIK3R3 PIP5K1A PLCB1 PLCG1 PLXNA1 PLXNB2 POLR2B POM121 PPARG PPM1D PPP2R1A PPP2R5A PPP2R5C PPP6C PRKAR1A PRKCZ PRPF8 PRRX1 PSIP1 PSMA6 PSMD11 PSME3 PTCH1 PTEN PTGFRN PTGS1 PTPN11 PTPRF PTPRU RAC1 RAD21 RAD23B RAF1 RASA1 RASA2 RASGRP1 RB1 RBBP7 RBL2 RBM10 RBM5 RET RFC4 RGS3 RGS7 RHEB RHOA RHOT1 RICTOR RIT1 ROBO2 ROS1 RPGR RPL22 RPL5 RPS6KB1 RPSA2 RTN4 RUNX1 SCAI SEC24D SEC31A SETD2 SETDB1 SF3A3 SF3B1 SFPQ SH2B3 SHMT1 SIN3A SLC34A2 SMAD2 SMAD4 SMARCA1 SMARCA4 SMARCB1 SMC1A SMO SMURF2 SOS1 SOS2 SOX17 SOX2 SOX9 SPOP SPRR3 SPTAN1 SRGAP1 SRGAP3 STAG1 STAG2 STARD13 STIP1 STK11 STK4 SUZ12 SVEP1 SYK SYNCRIP TAF1 TAOK1 TAOK2 TBL1XR1 TBX3 TCF12 TCF4 TCF7L2 TENT5C TERT TET2 TFDP1 TFDP2 TFRC TGFBR2 THRAP3 TJP1 TJP2 TMPRSS2 TNFAIP3 TNPO1 TNPO2 TOM1 TP53 TP53BP1 TP63 TP73 TRERF1 TRIM24 TRIO TRIP10 TSC1 TSC2 TWIST1 TXNIP U2AF1 UPF3B USP6 VHL VIM WASF3 WIPF1 WNK1 WNT5A WT1 XPO1 XRN1 YBX1 ZC3H11A ZFHX3 ZFP36L1 ZFP36L2 ZMYM2 ZNF292 ZNF638 ZNF750 ZNF814
